Paper: PMC5470226
Source: Rummagene, which extracts columns of genes from supplementary tables. Genes are given as human symbols even where the study used another organism, and not in the table's order.

Column: 13059_2017_1231_MOESM1_ESM.xls-Table_S2-Unnamed_19
Caption: reported that 274 protein-encoding genes were missing from sequencing data from 60 bird species [**1**]  Overview of the RNA-Seq data and filtration of the novel gene candidates. Table S1. Information about the RNA-Seq data. Table S2. The initial set of 2810 candidate novel transcripts. Table S3. Annotation, characterization, and filtering of the novel transcripts. Table S4. The intermediate set of 1878 transcripts representing 1063 candidate novel genes. Table S5. The high-confidence set of 194 transcripts representing 191 novel genes. Table S6. The 191 novel genes not included in Galgal4; 54 of these are correctly annotated while 137 are missing or lack correct annotation in Galgal5. Table S7. Characterization of the novel genes according to predicted cellular localization. Table S8. Identification of the novel genes in Galgal5 genome assembly and by Mass-Spec analysis in adipose tissue. (XLS 2362 kb)
Genes (976): ABCB8, ABCF1, ABHD1, ABHD14B, ABHD16A, ABTB3, ACADM, ACBD4, ACP5, ACRV1, ACTL6B, ADAM15, ADAT3, ADCK5, ADCY6, ADGRL1, ADO, AFAP1L2, AFP, AGAP2, AGAP3, AGPAT1, AHNAK, AKAP8, AKT1S1, ALB, ALDH16A1, ALKBH7, ALOX15B, ALOXE3, AMIGO1, AMZ2, ANKRD34A, ANKRD39, ANKRD66, AP1M2, AP1S1, AP2S1, AP4M1, AP5B1, APOA1, APOC2, APOF, APTX, ARAP1, ARF3, ARHGAP27, ARHGAP35, ARHGEF1, ARHGEF2, ARID1A, ARID1B, ARL2, ARMC5, ARRB1, ART1, ARX, ASB16, ASIC1, ASPDH, ASPNAT, ATAT1, ATG2A, ATG4D, ATG9A, ATG9B, ATP4A, ATP5PB, ATP6AP1, ATP6V0C, ATP6V1B1, ATP6V1B2, ATP6V1F, ATXN2L, ATXN7L2, ATXN7L3, AURKB, AURKC, AVPR1A, AVPR2, AXL, B3GAT3, B3GNT5, B4GAT1, B9D2, BACC1, BAD, BAG6, BARHL2, BAZ1A, BAZ2A, BBS1, BCAT1, BCAT2, BCKDK, BCL2L11, BCL3, BEST3, BHLHE41, BIN3, BMP1, BNIP3L, BOLA3, BRK1, BRWD3, CACNA1A, CACNA1D, CACNA1F, CACNB3, CACNG7, CACNG8, CADM4, CALCOCO2, CALU, CAMK2B, CAMSAP3, CAMTA1, CAMTA2, CAPN1, CAPNS1, CARM1, CASQ1, CBARP, CBFB, CBX4, CCDC106, CCDC120, CCDC142, CCDC177, CCDC22, CCDC70, CCDC71L, CCDC97, CCS, CD163, CD19, CD22, CD276, CD2BP2, CD63, CD79A, CDC25A, CDC25B, CDC37, CDH15, CDIPT, CDK2AP2, CDK5R1, CEACAM1, CEACAM21, CFP, CGREF1, CHD3, CHD6, CHD8, CHKB, CHRNB1, CIART, CIC, CIMAP1A, CLASRP, CLIP3, CLPB, CLPP, CMTM5, CNN1, CNNM2, CNOT3, COL1A2, COL5A2, COPS6, COPZ1, COQ8B, CORO1B, COX5B, COX7A1, COXFA4L2, CPEB2, CPNE5, CPNE8, CPSF1, CPT1A, CPT1B, CPT2, CRB3, CRLF3, CRTC1, CRTC2, CS, CSNK2B, CTDNEP1, CTNNB1, CTSD, CTU1, CUTA, CXXC1, CXXC4, CYC1, CYP27B1, CYP2A7, CYTH2, DALRD3, DAO, DAXX, DAZAP2, DBP, DCAF11, DCAF15, DCST1, DCTN1, DCTN2, DDN, DDR1, DDX39B, DDX56, DEAF1, DENND4A, DENND4B, DGAT1, DGAT2, DHPS, DHX16, DHX34, DLG4, DLX1, DMAC2, DMPK, DNAAF2, DNAAF3, DNAJC5B, DNM2, DOT1L, DPF2, DPM3, DPY19L1, DST, DTX3, DUSP3, EBF3, EBF4, ECSIT, EEF1A1, EEF1AKMT3, EEF1G, EEF2, EFEMP2, EFNA3, EFNA4, EGLN1, EGR2, EHD2, EHMT2, EIF3C, EIF3G, EIF4A1, EIF5A, ELAVL1, ELAVL3, ELOF1, EMC10, EMILIN1, EML3, EMP3, ENTREP2, ENTREP3, EOMES, EPHB1, EPHB3, EPHB4, EPO, EPOR, EPS8L3, ERBB2, ERBB3, ERCC1, ERCC2, ERF, ESRRG, ESYT1, ESYT2, ETFB, EVI5, EXOC3L2, EXOSC1, F11R, FAM171A2, FAM3A, FAM50A, FBL, FBN1, FBXW9, FCER1G, FCER2, FCRL1, FDX2, FERMT3, FGF11, FHAD1, FHDC1, FHIP2B, FIBP, FIGLA, FKBP11, FKBP2, FLNA, FLNB, FLNC, FLOT1, FLRT1, FLT3LG, FMNL3, FOLR3, FOSB, FOXC1, FOXK2, FOXO3, FRMD8, FTSJ1, FXYD1, FXYD3, FXYD5, FXYD7, FZD8, G6PD, GABARAP, GABBR1, GADD45GIP1, GANAB, GBA1, GDF11, GEMIN7, GET3, GGCX, GIGYF1, GIPC1, GLIS2, GNG3, GNL1, GOLGA6L6, GPANK1, GPKOW, GPRASP2, GPS2, GPT, GPT2, GRAMD1B, GRIK5, GRIN2D, GRINA, GRK1, GRM6, GRM7, GRM8, GRWD1, GSTM5, GTF2F1, GTF2H4, GTPBP3, GYS1, H2AZ2, HACL2, HAUS5, HBE1, HCFC1, HDAC5, HDAC6, HES6, HIF3A, HNRNPC, HNRNPU, HNRNPUL1, HNRNPUL2, HOOK2, HOXC4, HOXC5, HR, HS3ST3A1, HSD17B8, HSD3B7, HSPA1A, HUWE1, ICAM1, ICAM5, IER5L, IFFO1, IGSF1, IKBKG, IL1RN, IL36RN, IL6R, ILF3, ILK, IMPDH1, ING2, INHBC, INO80B, INPP1, INPPL1, INTS3, IPO5, IQGAP3, IQSEC1, IQSEC2, IRS1, ITGA2B, ITGA3, ITGA5, ITGAL, ITGB7, ITPRIPL2, IVD, JAGN1, JOSD2, KANSL1, KAT5, KCNA7, KCNAB2, KCNIP2, KCNIP3, KCNN2, KCNN3, KCNN4, KDM5C, KDM6A, KDM6B, KEAP1, KHK, KIF1C, KIF22, KIF5A, KLK11, KLK14, KLK6, KMT2B, KMT5C, KRI1, KRTAP26-1, KRTCAP2, LAMA5, LAMTOR4, LAMTOR5, LASP1, LDLR, LEMD3, LENG1, LENG8, LEP, LETMD1, LGI1, LGI3, LHB, LIN37, LIN7B, LIPB, LIPE, LIX1L, LMBR1L, LMTK3, LRCH2, LRCH3, LRCH4, LRFN1, LRRC4B, LRTOMT, LSR, LTBP3, LTBP4, LUZP4, LYPD3, MACF1, MAML2, MAN2B1, MAP2K7, MAP3K11, MAP3K5, MAP4K1, MAP6D1, MAPK7, MARK2, MARK4, MAST1, MAST2, MAT2A, MATR3, MBD1, MBOAT7, MCM7, ME2, MECP2, MED11, MED25, MED29, MEGF8, MEN1, MEP1B, MEPCE, METTL1, METTL17, METTL3, MFAP4, MGAT1, MIDN, MKI67, MLXIPL, MMP14, MMP15, MN1, MOGS, MRC1, MRI1, MRPL11, MRPL52, MRPS18B, MT-CO1, MTCL1, MTSS2, MTX1, MUC1, MUC17, MUS81, MYH14, MYO15A, MYO5B, MYORG, NAA10, NAB2, NABP2, NAGK, NAPA, NAXE, NCKAP5L, NDRG3, NDUFA13, NDUFA3, NDUFB11, NDUFB7, NECTIN4, NEU1, NEURL4, NFE2, NFKBID, NIBAN2, NICN1, NKPD1, NKX2-3, NKX2-4, NLGN2, NOL4, NOP53, NOS1, NOSIP, NPAS4, NPC1, NPC1L1, NPHS1, NPR1, NPTX2, NPW, NR1D1, NR2F2, NR4A1, NRG3, NRXN1, NRXN2, NSD1, NUDT18, NYAP1, OPA3, OPLAH, OS9, OTX1, OVOL1, PABPN1, PACS1, PARP10, PAX4, PAXIP1, PC, PCDHAC2, PCDHGA11, PCOLCE, PCP2, PDE1B, PDE2A, PDE3B, PDE4A, PDE4D, PDK2, PEA15, PEG3, PELP1, PEX19, PFDN6, PFN1, PHF1, PHF23, PHF8, PHLPP1, PHYHIP, PIAS2, PIAS3, PIAS4, PIH1D1, PIP4K2C, PIWIL2, PKDREJ, PKMYT1, PLCB3, PLD3, PLEC, PLEKHH3, PLOD1, PLOD3, PLP2, PLPPR2, PMF1, PNKP, PNPO, POGLUT3, POLA2, POLD1, POLR1G, POLR1H, POLR2A, POLR2G, POLR3C, POLR3D, POLR3GL, POP7, PORCN, POU2F2, POU3F2, POU3F4, POU4F1, POU6F1, PPAN, PPFIA3, PPIA, PPP1R10, PPP1R11, PPP1R12C, PPP1R13L, PPP1R14B, PPP1R15A, PPP1R18, PPP1R35, PPP1R37, PPP2R1A, PPP5C, PPT2, PRICKLE3, PRKACA, PRKCG, PRKCSH, PRMT1, PRMT5, PROB1, PRPF31, PRR12, PRRC2A, PRRT1, PRRT2, PRSS27, PRSS8, PRX, PSD, PSD4, PSMB6, PSMC4, PSMD8, PSPN, PTCHD1, PTGDR, PTPRN, PYGM, PYGO2, QPRT, QSER1, QTRT1, RAB15, RAB39B, RAB3A, RAB4B, RABGGTA, RACK1, RADIL, RAPGEFL1, RASAL2, RASIP1, RASSF1, RBCK1, RBM10, RBM23, RBM28, RBM42, RBM8A, RBMS1, RBMS2, RBMS3, RCE1, RCN3, RCOR2, RDH8, RECQL4, REEP4, RENBP, RFX1, RGL2, RHOBTB1, RIMS2, RNASEH2A, RNASEK, RND1, RNF115, RNF145, RNF152, RNF31, RNF39, RNF40, RNPEP, RPL13A, RPL14, RPL15, RPL18, RPL24, RPL28, RPL30, RPL36A, RPL7, RPL9, RPLP0, RPP21, RPRML, RPS18, RPS19, RPS5, RPS6, RPS6KB2, RPS9, RRS1, RSAD1, RTKN, RTN2, RUSC1, RUVBL2, RYR1, RYR2, RYR3, SAMD1, SAMD14, SAMD4B, SAP130, SARS2, SART1, SAT2, SCAF1, SCRN2, SCYL1, SDHD, SDK2, SEMA4A, SEMA4C, SENP3, SEPHS1, SEPHS2, SERF2, SERTAD4, SETD1A, SF1, SF3B2, SFTPB, SFTPC, SGCA, SH2B2, SHANK1, SHD, SHISA4, SHISA7, SHKBP1, SHMT2, SHOX2, SIGLEC1, SIPA1L3, SKA1, SKIC2, SKIDA1, SLC12A4, SLC12A6, SLC22A31, SLC22A6, SLC25A11, SLC25A44, SLC27A3, SLC2A4, SLC35A2, SLC39A1, SLC39A10, SLC39A7, SLC44A2, SLC50A1, SLC5A2, SLC5A6, SLC8A2, SLITRK3, SMAD4, SMARCA4, SMARCC2, SMC1A, SMG9, SNAPC2, SND1, SNRNP70, SNRPA, SNRPD2, SNRPF, SNTA1, SON, SORBS3, SORT1, SOWAHC, SOX14, SP7, SP9, SPAG7, SPATC1, SPNS1, SPNS3, SPRR1B, SPRYD3, SPTBN2, SRCAP, SRFBP1, SRPK3, SRRM2, SRRT, SRSF6, SRSF7, SSBP2, SSH1, SSH3, SSR4, STAB1, STAC3, STAG3, STAP1, STAP2, STARD10, STARD7, STAT1, STIP1, STRN4, STX5, SULT2B1, SUPT16H, SYMPK, SYNE2, SYNGAP1, SYP, SYPL1, SYT3, SYTL1, TAC3, TAF10, TAF6, TAMALIN, TAOK1, TARBP2, TBC1D10A, TBC1D17, TBX1, TCF4, TCF7L1, TDRKH, TECR, TEP1, TEX261, TFE3, TFPT, TFR2, TGFBR3L, TGM1, THAP11, THAP5, THBS3, THOC6, TIMELESS, TIMM10B, TINF2, TLCD3B, TLL2, TMBIM6, TMEM107, TMEM121B, TMEM178B, TMIGD2, TMUB1, TNF, TNNT1, TNPO2, TNS2, TONSL, TOX4, TPP1, TRAPPC1, TRHDE, TRIM13, TRIM39, TRIM46, TRIO, TRMT1, TRNP1, TSFM, TSPAN31, TSPYL2, TSR2, TTC5, TUBGCP6, TXNIP, TYK2, TYMP, U2AF2, UBE2Q2, UBE2S, UBQLN4, UBTF, UFC1, UHMK1, USF2, USP21, USP39, UXT, VAMP2, VAMP5, VARS1, VARS2, VASP, VAV1, VKORC1L1, VMO1, VPS28, VPS52, WAS, WDR13, WDR45, WDR46, WDR6, WDR83, WRAP53, XAB2, XKR4, XRCC1, YIF1B, YJU2B, YY1, ZAN, ZAR1, ZBTB12, ZBTB3, ZBTB4, ZBTB9, ZFAND2B, ZFPL1, ZFTRAF1, ZGLP1, ZIC3, ZIC5, ZNF576, ZNF646, ZNF653, ZNF768, ZNF865, ZNF891, ZNHIT2, ZNRD2, ZNRF2, ZSWIM5

Column: 13059_2017_1231_MOESM1_ESM.xls-Table_S4-Unnamed_19
Genes (592): ABCF1, ABHD1, ABHD14B, ABHD16A, ACADM, ACBD4, ACP5, ACRV1, ACTL6B, ADAT3, ADCK5, ADGRL1, ADO, AGAP2, AKT1S1, ALDH16A1, ALKBH7, ALOX15B, AMIGO1, AMZ2, ANKRD34A, ANKRD39, ANKRD66, AP1S1, AP5B1, APOC2, APOF, ARAP1, ARF3, ARHGEF2, ARMC5, ARRB1, ART1, ASB16, ASIC1, ASPDH, ATAT1, ATG2A, ATG4D, ATG9B, ATP4A, ATP6V1B1, ATP6V1F, ATXN2L, ATXN7L2, ATXN7L3, AURKB, AURKC, AXL, B4GAT1, B9D2, BACC1, BAD, BAG6, BARHL2, BBS1, BCAT2, BCKDK, BCL2L11, BCL3, BIN3, BOLA3, BRK1, CACNA1A, CACNA1F, CACNB3, CACNG7, CACNG8, CADM4, CALU, CAMSAP3, CAMTA2, CARM1, CASQ1, CBARP, CCDC106, CCDC120, CCDC142, CCDC22, CCDC70, CCDC97, CD19, CD22, CD2BP2, CD63, CD79A, CDC25B, CDH15, CDIPT, CDK2AP2, CDK5R1, CEACAM1, CEACAM21, CFP, CGREF1, CHD3, CHD8, CHKB, CHRNB1, CIART, CIC, CLASRP, CLIP3, CLPP, CMTM5, CNOT3, COPS6, COPZ1, COQ8B, COX5B, COX7A1, COXFA4L2, CPSF1, CPT1B, CRB3, CRTC2, CTDNEP1, CTU1, CXXC1, CXXC4, CYP27B1, CYP2A7, CYTH2, DAXX, DAZAP2, DBP, DCAF11, DCAF15, DCST1, DDN, DDR1, DDX39B, DDX56, DENND4B, DGAT1, DHPS, DHX16, DHX34, DLG4, DMAC2, DMPK, DNAAF3, DPM3, EBF3, EBF4, EEF1AKMT3, EFEMP2, EFNA3, EHD2, EHMT2, EIF4A1, EIF5A, ELAVL3, ELOF1, EMC10, EMILIN1, EML3, EMP3, ENTREP3, EPHB4, EPO, EPOR, EPS8L3, ERCC1, ERCC2, ERF, ESYT1, ETFB, EXOC3L2, FAM171A2, FAM3A, FAM50A, FBL, FBXW9, FCRL1, FERMT3, FGF11, FIBP, FIGLA, FKBP11, FKBP2, FLT3LG, FMNL3, FOLR3, FOSB, FRMD8, FTSJ1, FXYD1, FXYD3, FXYD5, FXYD7, G6PD, GABARAP, GABBR1, GADD45GIP1, GANAB, GDF11, GEMIN7, GGCX, GIGYF1, GIPC1, GOLGA6L6, GPANK1, GPKOW, GPRASP2, GPS2, GPT, GRIK5, GRIN2D, GRINA, GRM6, GRWD1, GSTM5, GTF2F1, GTPBP3, HAUS5, HCFC1, HDAC5, HDAC6, HIF3A, HNRNPC, HNRNPUL2, HOOK2, HOXC4, HR, HSD17B8, HSPA1A, HUWE1, ICAM1, ICAM5, IER5L, IKBKG, IMPDH1, INHBC, INPP1, IQGAP3, IQSEC2, ITGA2B, ITGAL, ITGB7, JAGN1, JOSD2, KCNA7, KCNIP3, KCNN3, KCNN4, KDM5C, KDM6B, KEAP1, KHK, KIF1C, KIF22, KIF5A, KLK11, KLK14, KLK6, KMT2B, KMT5C, KRI1, KRTAP26-1, LAMTOR4, LENG1, LENG8, LETMD1, LGI3, LIN37, LIPB, LIPE, LIX1L, LMTK3, LRCH4, LRFN1, LSR, LTBP3, LTBP4, LUZP4, LYPD3, MAN2B1, MAP2K7, MAP3K11, MAP4K1, MAP6D1, MAPK7, MARK2, MARK4, MAST1, MAT2A, MBD1, MBOAT7, MCM7, ME2, MED11, MED25, MED29, MEGF8, MEN1, MEPCE, METTL1, METTL17, METTL3, MGAT1, MIDN, MOGS, MRC1, MRI1, MRPL11, MRPL52, MRPS18B, MT-CO1, MTX1, MUC17, MUS81, MYH14, NAA10, NABP2, NAGK, NAPA, NCKAP5L, NDUFA3, NDUFB11, NDUFB7, NECTIN4, NEU1, NEURL4, NFE2, NICN1, NKPD1, NKX2-4, NLGN2, NOP53, NOSIP, NPAS4, NPC1L1, NPHS1, NPW, NR4A1, NRXN2, NUDT18, NYAP1, OPA3, OPLAH, OS9, OVOL1, PARP10, PAX4, PCDHGA11, PCOLCE, PCP2, PDE2A, PDK2, PEA15, PEG3, PELP1, PEX19, PFDN6, PFN1, PHF1, PHF23, PHF8, PHYHIP, PIH1D1, PIP4K2C, PKMYT1, PLCB3, PLEC, PLOD3, PLP2, PLPPR2, PMF1, PNKP, POLD1, POLR1G, POLR1H, POLR2A, POLR2G, POLR3D, POLR3GL, POP7, POU2F2, POU3F2, POU3F4, POU6F1, PPAN, PPFIA3, PPP1R11, PPP1R12C, PPP1R13L, PPP1R14B, PPP1R15A, PPP1R18, PPP1R35, PPP1R37, PPP2R1A, PPP5C, PPT2, PRICKLE3, PRKCG, PRKCSH, PRMT1, PRMT5, PROB1, PRPF31, PRR12, PRRC2A, PRRT1, PRRT2, PRSS27, PRSS8, PSD4, PSMB6, PSMC4, PSMD8, PSPN, PTGDR, PYGM, QPRT, QTRT1, RAB15, RAB3A, RAB4B, RABGGTA, RAPGEFL1, RBCK1, RBM10, RBM23, RBM28, RBM42, RBM8A, RCE1, RCN3, RCOR2, REEP4, RENBP, RFX1, RGL2, RNASEH2A, RNASEK, RND1, RNF115, RNF31, RNF39, RNF40, RPL13A, RPL18, RPL28, RPP21, RPS18, RPS19, RPS5, RPS9, RRS1, RSAD1, RTKN, RTN2, RUVBL2, SAMD1, SAMD4B, SART1, SAT2, SCAF1, SCYL1, SDHD, SEMA4A, SEMA4C, SENP3, SEPHS2, SERF2, SETD1A, SF1, SF3B2, SFTPB, SFTPC, SHANK1, SHD, SHISA7, SHMT2, SIPA1L3, SKA1, SLC12A6, SLC22A6, SLC25A11, SLC25A44, SLC27A3, SLC2A4, SLC35A2, SLC39A1, SLC39A7, SLC50A1, SLC5A2, SLC8A2, SMAD4, SMARCC2, SMG9, SNAPC2, SNRNP70, SNRPA, SNRPD2, SORBS3, SP7, SP9, SPAG7, SPATC1, SPNS1, SPRR1B, SPTBN2, SRCAP, SRRT, SSR4, STAC3, STAP2, STARD7, STRN4, STX5, SULT2B1, SUPT16H, SYMPK, SYNGAP1, SYP, SYT3, TAC3, TAF10, TAMALIN, TARBP2, TBC1D17, TEP1, TEX261, TFE3, TFPT, TFR2, TGFBR3L, TGM1, THOC6, TIMELESS, TIMM10B, TINF2, TLCD3B, TMBIM6, TMEM107, TMIGD2, TNF, TNPO2, TNS2, TONSL, TOX4, TRAPPC1, TRIM46, TRMT1, TRNP1, TSFM, TSPAN31, TSPYL2, TSR2, TTC5, TXNIP, TYMP, U2AF2, UBE2S, UFC1, USP21, UXT, VAMP5, VARS1, VARS2, VASP, VAV1, VPS28, VPS52, WAS, WDR45, WDR46, WDR83, WRAP53, XAB2, XKR4, XRCC1, YIF1B, YJU2B, ZBTB12, ZBTB3, ZBTB4, ZBTB9, ZFPL1, ZGLP1, ZIC5, ZNF576, ZNF646, ZNF653, ZNF768, ZNF865, ZNF891, ZNHIT2, ZNRD2

Column: 13059_2017_1231_MOESM1_ESM.xls-Table_S5-Unnamed_16
Genes (101): ABHD14B, ADO, ALKBH7, AMIGO1, AP5B1, APOC2, APOF, ASB16, ATAT1, B9D2, C2orf68, CACNB3, CACNG7, CACNG8, CAMSAP3, CARM1, CCDC106, CCDC22, CD79A, CDIPT, CEACAM8, CIART, CIC, CLASRP, CRTC2, CXXC1, CYTH2, DCST1, DGAT1, DHPS, ENTREP3, EPOP, ESYT1, ETFB, FBXW9, FIBP, FKBP11, FLT3LG, FRMD8, FXYD1, GEMIN7, HOXC4, HUWE1, IKBKG, KHK, LMTK3, MAP2K7, MBD1, MEPCE, METTL1, METTL17, METTL3, MOGS, MRI1, MRPS18B, MTX1, MUS81, NAA10, NDUFB7, NEU1, NPC1L1, NPHS1, NPM2, PFDN6, PHYHIP, PLCB3, PLP2, PNKP, POLR1G, POLR2G, POU6F1, PPP1R11, PPP1R14B, PPP5C, PRKCSH, PRSS8, PSMB6, PSMD8, RRS1, SAMD1, SEMA4C, SLC27A3, SMG9, SNAPC2, SNRNP70, SNRPD2, SPAG7, SSR4, STAC3, TAMALIN, TFPT, TFR2, TNF, TRMT1, TSR2, UBE2S, VPS28, VPS52, ZBTB4, ZFTA, ZFTRAF1

Column: 13059_2017_1231_MOESM1_ESM.xls-Table_S5-Unnamed_19
Genes (179): ABHD14B, ADAT3, ADO, ALKBH7, AMIGO1, ANKRD66, AP5B1, APOC2, APOF, ARF3, ASB16, ATAT1, ATG4D, ATP6V1F, B4GAT1, B9D2, BACC1, BOLA3, CACNB3, CACNG7, CACNG8, CAMSAP3, CARM1, CCDC106, CCDC120, CCDC142, CCDC22, CD79A, CDIPT, CEACAM1, CGREF1, CIART, CIC, CLASRP, CLPP, COPS6, COPZ1, CRTC2, CXXC1, CYTH2, DAZAP2, DCST1, DDX56, DGAT1, DHPS, DMAC2, EFNA3, ENTREP3, ERCC1, ERCC2, ESYT1, ETFB, FBL, FBXW9, FIBP, FKBP11, FLT3LG, FRMD8, FXYD1, FXYD5, GEMIN7, GPANK1, GPKOW, GTF2F1, HOXC4, HR, HUWE1, ICAM5, IKBKG, JOSD2, KHK, KRI1, KRTAP26-1, LGI3, LMTK3, MAP2K7, MAT2A, MBD1, MED11, MEPCE, METTL1, METTL17, METTL3, MGAT1, MOGS, MRI1, MRPL11, MRPS18B, MTX1, MUS81, NAA10, NAGK, NDUFB7, NEU1, NPAS4, NPC1L1, NPHS1, NUDT18, OPA3, PEA15, PEX19, PFDN6, PHF1, PHYHIP, PIH1D1, PLCB3, PLP2, PLPPR2, PNKP, POLR1G, POLR1H, POLR2G, POLR3D, POU6F1, PPP1R11, PPP1R12C, PPP1R14B, PPP1R18, PPP5C, PPT2, PRKCSH, PRMT1, PRPF31, PRR12, PRRT2, PRSS8, PSMB6, PSMD8, QPRT, RBM28, RBM8A, RCE1, RCN3, RPL13A, RPS18, RPS19, RPS9, RRS1, RSAD1, SAMD1, SCAF1, SEMA4C, SETD1A, SF3B2, SHMT2, SLC27A3, SLC39A7, SLC50A1, SMG9, SNAPC2, SNRNP70, SNRPD2, SPAG7, SPATC1, SSR4, STAC3, STARD7, SULT2B1, TAMALIN, TEX261, TFPT, TFR2, TNF, TRAPPC1, TRMT1, TSPAN31, TSR2, TXNIP, U2AF2, UBE2S, UXT, VPS28, VPS52, WDR46, YIF1B, ZBTB4, ZNF653, ZNHIT2, ZNRD2

Column: 13059_2017_1231_MOESM1_ESM.xls-Table_S6-Unnamed_1
Genes (180): ABHD14B, ADAT3, ADO, ALKBH7, AMIGO1, ANKRD66, AP5B1, APOC2, APOF, ARF3, ASB16, ATAT1, ATG4D, ATP6V1F, B4GAT1, B9D2, BACC1, BOLA3, CACNB3, CACNG7, CACNG8, CAMSAP3, CARM1, CCDC106, CCDC120, CCDC142, CCDC22, CD79A, CDIPT, CEACAM1, CGREF1, CIART, CIC, CLASRP, CLPP, COPS6, COPZ1, CRTC2, CXXC1, CYTH2, DAZAP2, DCST1, DDX56, DGAT1, DHPS, DMAC2, EFNA3, ENTREP3, ERCC1, ERCC2, ESYT1, ETFB, FBL, FBXW9, FIBP, FKBP11, FLT3LG, FRMD8, FXYD1, FXYD5, GEMIN7, GPANK1, GPKOW, GTF2F1, HOXC4, HR, HUWE1, ICAM5, IKBKG, JOSD2, KHK, KRI1, KRTAP26-1, LGI3, LMTK3, MAP2K7, MAT2A, MBD1, MED11, MEPCE, METTL1, METTL17, METTL3, MGAT1, MOGS, MRI1, MRPL11, MRPS18B, MTX1, MUS81, NAA10, NAGK, NDUFB7, NEU1, NPAS4, NPC1L1, NPHS1, NPM2, NUDT18, OPA3, PEA15, PEX19, PFDN6, PHF1, PHYHIP, PIH1D1, PLCB3, PLP2, PLPPR2, PNKP, POLR1G, POLR1H, POLR2G, POLR3D, POU6F1, PPP1R11, PPP1R12C, PPP1R14B, PPP1R18, PPP5C, PPT2, PRKCSH, PRMT1, PRPF31, PRR12, PRRT2, PRSS8, PSMB6, PSMD8, QPRT, RBM28, RBM8A, RCE1, RCN3, RPL13A, RPS18, RPS19, RPS9, RRS1, RSAD1, SAMD1, SCAF1, SEMA4C, SETD1A, SF3B2, SHMT2, SLC27A3, SLC39A7, SLC50A1, SMG9, SNAPC2, SNRNP70, SNRPD2, SPAG7, SPATC1, SSR4, STAC3, STARD7, SULT2B1, TAMALIN, TEX261, TFPT, TFR2, TNF, TRAPPC1, TRMT1, TSPAN31, TSR2, TXNIP, U2AF2, UBE2S, UXT, VPS28, VPS52, WDR46, YIF1B, ZBTB4, ZNF653, ZNHIT2, ZNRD2

Column: 13059_2017_1231_MOESM1_ESM.xls-Table_S7-Unnamed_1; 13059_2017_1231_MOESM1_ESM.xls-Table_S8-Unnamed_1
Genes (178): ABHD14B, ADAT3, ADO, ALKBH7, AMIGO1, ANKRD66, AP5B1, APOC2, APOF, ARF3, ASB16, ATAT1, ATG4D, ATP6V1F, B4GAT1, B9D2, BACC1, BOLA3, CACNB3, CACNG7, CACNG8, CAMSAP3, CARM1, CCDC106, CCDC120, CCDC142, CCDC22, CD79A, CDIPT, CEACAM1, CGREF1, CIART, CIC, CLASRP, CLPP, COPS6, COPZ1, CRTC2, CXXC1, CYTH2, DAZAP2, DCST1, DDX56, DGAT1, DHPS, DMAC2, EFNA3, ENTREP3, ERCC1, ERCC2, ESYT1, ETFB, FBL, FBXW9, FIBP, FKBP11, FLT3LG, FRMD8, FXYD1, FXYD5, GEMIN7, GPANK1, GPKOW, GTF2F1, HOXC4, HR, HUWE1, ICAM5, IKBKG, JOSD2, KHK, KRI1, KRTAP26-1, LGI3, LMTK3, MAP2K7, MAT2A, MBD1, MED11, MEPCE, METTL1, METTL17, METTL3, MGAT1, MOGS, MRI1, MRPL11, MRPS18B, MTX1, MUS81, NAA10, NAGK, NDUFB7, NEU1, NPAS4, NPC1L1, NPHS1, NPM2, NUDT18, OPA3, PEA15, PEX19, PFDN6, PHF1, PHYHIP, PIH1D1, PLP2, PLPPR2, PNKP, POLR1G, POLR1H, POLR2G, POLR3D, POU6F1, PPP1R11, PPP1R12C, PPP1R14B, PPP1R18, PPP5C, PPT2, PRKCSH, PRMT1, PRPF31, PRR12, PRRT2, PRSS8, PSMB6, PSMD8, QPRT, RBM28, RBM8A, RCE1, RCN3, RPL13A, RPS18, RPS19, RPS9, RRS1, SAMD1, SCAF1, SEMA4C, SETD1A, SF3B2, SHMT2, SLC27A3, SLC39A7, SLC50A1, SMG9, SNAPC2, SNRNP70, SNRPD2, SPAG7, SPATC1, SSR4, STAC3, STARD7, SULT2B1, TAMALIN, TEX261, TFPT, TFR2, TNF, TRAPPC1, TRMT1, TSPAN31, TSR2, TXNIP, U2AF2, UBE2S, UXT, VPS28, VPS52, WDR46, YIF1B, ZBTB4, ZNF653, ZNHIT2, ZNRD2
